Paper: PMC7118069
Source: Rummagene, which extracts columns of genes from supplementary tables. Genes are given as human symbols even where the study used another organism, and not in the table's order.

Column: 41598_2020_Article_62714.nxml--Primers
Caption: mini kit (Qiagen, Valencia, CA, USA). RNA quantity and quality were measured with the NanoDrop**2**  Sequences of real-time PCR primersKeap1reverseNrf2NQO1AKR1C1HO-1HSF1HSP70HSP27COX-2iNOSTNF-αIL-6IL-1βGAPDH
Genes (8): AKR1C1 HSF1 NQO1 HSPA1A HMOX1 PTGS2 GAPDH IL6
